Paper: PMC11153525
Source: Rummagene, which extracts columns of genes from supplementary tables. Genes are given as human symbols even where the study used another organism, and not in the table's order.

Column: 41467_2024_49087_MOESM1_ESM.pdf-1-Unnamed_0
Genes (8): LSM14A, NEFL, RBFOX2, TAF15, HNRNPH3, TUSC1, ANGEL2, RAMAC
